Source: Rummagene, which extracts columns of genes from supplementary tables. Genes are given as human symbols even where the study used another organism, and not in the table's order.

Genes (10): TLR2, P2RY6, CD14, P2RX1, P2RY13, P2RY14, TLR4, P2RY2, P2RX7, P2RX5
Column: 12974_2022_2521_MOESM1_ESM.docx-0-Gene
Caption: Primary microglial cultures were performed as previously described with slight modifications [40, 4**1**]  Additional file 1. Additional Figures and Tables

Paper: PMC9195249
